Paper: PMC8992280
Source: Rummagene, which extracts columns of genes from supplementary tables. Genes are given as human symbols even where the study used another organism, and not in the table's order.

Column: ao2c00318.nxml--geometric_parameters
Caption: C3, C4, C8, C9, and C10 (positive value, i.e., Δfk (r) > 0) atoms [**Table 5**]  Results of the Natural Population Analysis (NPA) for IC1C2C3C4C5C6C7C8C9C10C11O1N1N2S1S2
Genes (6): C12orf57, C4A, C5, C6, C7, C9

Column: ao2c00318.nxml--geometric_parameters_1
Caption: C3, C4, C8, C9, and C10 (positive value, i.e., Δfk (r) > 0) atoms [**Table 5**]  Results of the Natural Population Analysis (NPA) for IC1C2C3C4C5C6C7C8C9C10C11O1N1N2S1S2
Genes (5): C5, C6, C7, C9, PSMD1

Column: ao2c00318.nxml--atom
Caption: C3, C4, C8, C9, and C10 (positive value, i.e., Δfk (r) > 0) atoms [**Table 5**]  Results of the Natural Population Analysis (NPA) for IC1C2C3C4C5C6C7C8C9C10C11O1N1N2S1S2
Genes (9): C12orf57, C2, C3, C4A, C5, C6, C7, C9, PSMD1
